Paper: PMC10790474
Gene lists read by software from the paper's tables and supplementary files (Rummagene). Names were converted to human gene symbols, whatever the organism studied; row order is not kept.

Column: 13020_2024_885_MOESM1_ESM.xlsx-Sheet1-target_genes_of_quercetin
Genes (356): ABCB1 ABCC1 ABCG2 ABL1 ABO ACAT1 ACE ACHE ACP3 ADAM17 ADAM33 ADH1C ADH5 ADK ADORA1 ADORA2A AGXT AHCY AHR AKR1A1 AKR1B1 AKR1B10 AKR1C1 AKR1C2 AKR1C3 AKR1C4 AKT1 AKT2 ALB ALDH2 ALDOA ALK ALOX12 ALOX15 ALOX5 AMD1 AMY1A AMY1B AMY1C AMY2A ANG APEX1 APP APRT AR ARF4 ARG1 ARG2 ARHGAP1 ARL5A ARSA ATIC ATOX1 AURKB AVPR2 AXL B3GAT1 BACE1 BCAT2 BCHE BHMT BIRC7 BMP7 BRAF BST1 C1R C1S CA1 CA12 CA13 CA14 CA2 CA3 CA4 CA5A CA6 CA7 CA9 CAMK2B CASP1 CASP3 CASP7 CBR1 CBS CCL5 CCNA2 CCNB2 CCNB3 CCNT1 CD1A CD209 CD38 CDA CDC42 CDK1 CDK2 CDK5 CDK5R1 CDK6 CDK7 CES1 CFB CFD CHEK1 CHIT1 CLEC4M CLK1 CSNK1G2 CSNK2A1 CTSB CTSF CTSG CTSK CTSS CXCR1 CYP19A1 CYP1B1 CYP2C9 DAPK1 DCK DDX6 DHFR DHODH DPEP1 DPP4 DRD4 DTYMK EGFR EIF4E ELANE EPHA2 EPHB4 EPHX2 ERBB4 ERI1 ESR1 ESRRA ESRRG F10 F11 F2 F7 FABP3 FABP4 FABP6 FAP FDPS FECH FGFR1 FHIT FKBP1A FLT3 FNTA GALE GART GBA1 GCK GLO1 GLTP GMPR GMPR2 GNPDA1 GP1BA GPI GPR35 GSK3B GSR GSTA1 GSTA3 GSTM2 GSTO1 GSTP1 GSTT2B HAGH HCK HDAC8 HEXB HINT1 HK1 HMGCR HPGDS HPRT1 HRAS HSD11B1 HSD17B1 HSD17B2 HSP90AA1 HSPA8 IGF1 IGF1R IL2 IMPA1 IMPDH1 IMPDH2 INSR ISG20 ITK JAK2 JAK3 KAT2B KDM4E KDR KIF11 KIT KYAT1 LCK LCN2 LDHB LGALS2 LGALS3 LSS LTA4H LYZ MAN1B1 MAOA MAOB MAP2K1 MAPK1 MAPK10 MAPK14 MAPK8 MAPKAPK2 MAPT MET METAP1 METAP2 MIF MME MMP1 MMP12 MMP13 MMP16 MMP2 MMP3 MMP8 MMP9 MPG MPO MTAP MTHFD1 MYLK NDST1 NEK2 NEK6 NMNAT1 NMNAT3 NOS2 NOS3 NOX4 NQO1 NR1H2 NR1H4 NR1I2 NR3C1 NR3C2 NT5M NUAK1 OAT OTC PAH PAK6 PAPSS1 PARP1 PCK1 PCMT1 PDE3B PDE4B PDE4D PDE5A PDHB PDK2 PDPK1 PGR PIK3CG PIK3R1 PIM1 PITPNA PKLR PKN1 PLA2G10 PLA2G1B PLA2G2A PLAU PLK1 PNP PPARA PPARD PPARG PPCDC PPIA PRKACA PTK2 PTPN1 PTPRS PYGL RAB11A RAB5A RAB9A RAC2 RAF1 RAN RARA RBP4 REG1A REN RHEB RHOA RNASE3 RNASE4 RND3 RXRA S100A9 SDS SELE SELP SERPINA1 SETD7 SHBG SHMT1 SLC22A12 SOD2 SORD SRC SRM STAT1 SULT1E1 SULT2A1 SULT2B1 SYK TEK TERT TGM3 THRA THRB TK1 TNK2 TNKS TNKS2 TOP1 TOP2A TPH1 TPI1 TPSB2 TREM1 TTR TYMP TYMS TYR UCK2 UMPS VDR WARS1 XDH XIAP YARS1 ZAP70
